Paper: PMC9937729
Source: Rummagene, which extracts columns of genes from supplementary tables. Genes are given as human symbols even where the study used another organism, and not in the table's order.

Column: mmc1.docx-0-ABCC2
Caption: Multimedia component 1
Genes (19): ACHE, ADRA1A, ADRA2A, ADRA2B, ADRB1, ADRB2, AHR, AKR1B1, AKR1C1, AKR1C3, ALOX5, ALPL, ATP2C1, B2M, BCL2, BUB1, C1S, C2, CA2

Column: mmc1.docx-0-CACNA1A
Caption: Multimedia component 1
Genes (19): CACNA1B, CACNA1C, CACNA1D, CACNA1F, CACNA1G, CACNA1H, CACNA1S, CASP3, CAT, CATSPER1, CCL2, CCR2, CCR5, CD274, CD36, CD86, CDK6, CDKN1B, CFB

Column: mmc1.docx-0-CFD
Caption: Multimedia component 1
Genes (19): CFI, CHRM1, CHRM3, CMA1, CORIN, CRYZ, CTRC, CTSG, CXCL8, CXCR4, CYP1A1, CYP1B1, CYP27A1, DKC1, DRD1, EGR2, ELANE, ENOX2, F10

Column: mmc1.docx-0-F11
Caption: Multimedia component 1
Genes (19): F12, F13A1, F2, F7, F9, FECH, FTL, G6PD, GCLC, GSK3B, GSR, HABP2, HGF, HIF1A, HLA-B, HMOX1, IL1B, IL7R, ITGA6

Column: mmc1.docx-0-ITGB1
Caption: Multimedia component 1
Genes (19): KCNA5, KCNJ2, KLK3, KLK4, KLKB1, LYZ, MAOA, MAOB, MASP1, MASP2, ME1, MGST1, MST1, MUC1, NALCN, NAMPT, NOS2, NQO1, PGD

Column: mmc1.docx-0-PLAT
Caption: Multimedia component 1
Genes (19): PLAU, PLG, PPBP, PPP3CA, PROC, PRSS1, PRSS12, PRTN3, PTGER3, PTGS1, PTGS2, RB1, RELA, RRM2B, SAT1, SCN10A, SCN11A, SCN5A, SCN8A

Column: mmc1.docx-0-SCN9A
Caption: Multimedia component 1
Genes (19): SLC2A3, SLC6A2, SLC6A3, SOD1, SOD2, ST14, STAT1, STAT4, STAT5B, TLR4, TMPRSS15, TMPRSS6, TNFAIP3, TP63, TRPA1, TRPC3, TRPV1, TRPV3, TXN2

Column: mmc1.docx-0-TXNRD1
Caption: Multimedia component 1
Genes (19): CASP9, CCL13, CCR7, CREM, CXCL1, E2F1, E2F2, FOSL2, GZMB, HP, IBSP, IL18, KLK10, MYB, PGA5, PMAIP1, SOD3, TXNRD2, VDR

Column: mmc1.docx-0-DNAJB4
Caption: Multimedia component 1
Genes (18): ABCA6, ACR, ADRA1B, ADRA1D, ADRA2C, AHRR, AKR1B10, ARHGAP17, ARL4C, ATF3, AZU1, BCLAF1, BMP6, C1RL, FCGR2B, GYPB, TMPRSS13, UGT1A6

Column: mmc1.docx-0-CALCRL
Caption: Multimedia component 1
Genes (19): CCL19, CELA1, CELA2A, CELA2B, CELA3A, CELA3B, CHRM2, CLEC4A, CTRB1, CTRB2, CTRL, CTSL, DLGAP5, DPEP1, DPP4, E2F3, E2F4, E2F5, E2F6

Column: mmc1.docx-0-EMB
Caption: Multimedia component 1
Genes (19): FBXO9, GCLM, GPX3, GZMA, GZMH, GZMK, GZMM, HEATR5B, HGFAC, HNRNPA3, HPN, HPR, HSPA6, HSPH1, IDI1, IL16, IL1R2, IPCEF1, KIF23

Column: mmc1.docx-0-KLK1
Caption: Multimedia component 1
Genes (19): KLK11, KLK12, KLK13, KLK14, KLK15, KLK2, KLK5, KLK6, KLK7, KLK8, KLK9, LPA, LTA4H, MAFF, MAFG, MAFK, MCTS1, MRPL35, MS4A7

Column: mmc1.docx-0-MT1X
Caption: Multimedia component 1
Genes (16): MXD1, NUP88, OVCH1, PAICS, PDE4B, PICALM, PRDX3, PROZ, PRSS21, PRSS22, PRSS27, PRSS3, PRSS33, PRSS36, PRSS37, PRSS38

Column: mmc1.docx-0-PRSS46P
Caption: Multimedia component 1
Genes (19): PRSS48, PRSS50, PRSS53, PRSS54, PRSS55, PRSS57, PRSS58, PRSS8, PTGR1, RGS1, RPL27A, SCN3A, SDC2, SLAMF1, SLC16A10, SRXN1, TMPRSS11A, TMPRSS11B, TMPRSS11D

Column: mmc1.docx-0-TMPRSS11E
Caption: Multimedia component 1
Genes (19): SLC16A10, SRXN1, TMPRSS11A, TMPRSS11B, TMPRSS11D, TMPRSS11F, TMPRSS12, TMPRSS2, TMPRSS3, TMPRSS4, TMPRSS5, TMPRSS7, TMPRSS9, TNFAIP6, TPSAB1, TPSD1, TPSG1, UGDH, ZBTB17

Column: mmc1.docx-4-AAR2
Caption: Multimedia component 1
Genes (24): AASS, AATF, ABCC1, ACAD9, ACADM, ACE2, ACSL3, ADAM9, ADAMTS1, AGPS, AKAP8, AKAP8L, AKAP9, ALG11, ALG5, ALG8, ANO6, AP2A2, AP2M1, AP3B1, ARF6, ARL6IP6, ATE1, TLE5

Column: mmc1.docx-4-ATP13A3
Caption: Multimedia component 1
Genes (24): ATP1B1, ATP5MG, ATP6AP1, ATP6V1A, BAG5, BCKDK, BCS1L, BRD2, BRD4, BZW2, C1orf50, CCDC86, CDK5RAP2, CENPF, CEP112, CEP135, CEP250, CEP350, CEP68, CHMP2A, CHPF, CHPF2, CISD3, CIT

Column: mmc1.docx-4-CLCC1
Caption: Multimedia component 1
Genes (24): CLIP4, CNTRL, COL6A1, COLGALT1, COMT, COQ8B, CRTC3, CSDE1, CSNK2A2, CSNK2B, CTSB, CTSL, CUL2, CWC27, CYB5B, CYB5R3, DCAF7, DCAKD, DCTPP1, DDX10, DDX21, DNAJC11, DNAJC19, DNMT1

Column: mmc1.docx-4-DPH5
Caption: Multimedia component 1
Genes (24): DPY19L1, ECSIT, EDEM3, EIF4E2, EIF4H, ELOB, ELOC, EMC1, ERC1, ERGIC1, ERLEC1, ERMP1, ERO1B, ERP44, ETFA, EXOSC2, EXOSC3, EXOSC5, EXOSC8, F2RL1, FAM162A, FAM8A1, FAR2, TSLIG3A

Column: mmc1.docx-4-FASTKD5
Caption: Multimedia component 1
Genes (24): FBLN5, FBN1, FBN2, FBXL12, FKBP10, FKBP15, FKBP7, FOXRED2, FYCO1, G3BP1, G3BP2, GCC1, GCC2, GDF15, GFER, GGCX, GGH, GHITM, GIGYF2, GLA, GNB1, GNG5, GOLGA2, GOLGA3

Column: mmc1.docx-4-GOLGA7
Caption: Multimedia component 1
Genes (24): GOLGB1, GORASP1, GPAA1, GRIPAP1, GRPEL1, GTF2F2, HDAC2, HEATR3, HECTD1, HMOX1, HOOK1, HS2ST1, HS6ST2, HSBP1, HYOU1, IDE, IL17RA, IMPDH2, INHBE, INTS4, ITGB1, JAKMIP1, POGLUT2, POGLUT3

Column: mmc1.docx-4-LARP1
Caption: Multimedia component 1
Genes (24): LARP4B, LARP7, LMAN2, LOX, MAP7D1, MARK1, MARK2, MARK3, MAT2B, MDN1, MEPCE, MFGE8, MIB1, MIPOL1, MOGS, MOV10, MPHOSPH10, MRPS2, MRPS25, MRPS27, MRPS5, MTCH1, MYCBP2, NARS2

Column: mmc1.docx-4-NAT14
Caption: Multimedia component 1
Genes (24): NDFIP2, NDUFAF1, NDUFAF2, NDUFB9, NEK9, NEU1, NGDN, NGLY1, NIN, NINL, NLRX1, NOL10, NPC2, NPTX1, NSD2, NUP210, NUP214, NUP54, NUP58, NUP62, NUP88, NUP98, NUTF2, OS9

Column: mmc1.docx-4-PABPC1
Caption: Multimedia component 1
Genes (24): PABPC4, PCNT, PCSK6, PDE4DIP, PDZD11, PIGO, PIGS, PITRM1, PKP2, PLAT, PLD3, PLEKHA5, PLEKHF2, PLOD2, PMPCA, PMPCB, POFUT1, POLA1, POLA2, POR, PPIL3, PPT1, PRIM1, PRIM2

Column: mmc1.docx-4-PRKACA
Caption: Multimedia component 1
Genes (24): PRKAR2A, PRKAR2B, PRRC2B, PSMD8, PTBP2, PTGES2, PUSL1, PVR, QSOX2, RAB10, RAB14, RAB18, RAB1A, RAB2A, RAB5C, RAB7A, RAB8A, RAE1, RALA, RAP1GDS1, RBM28, RBM41, RBX1, RDX

Column: mmc1.docx-4-REEP5
Caption: Multimedia component 1
Genes (24): REEP6, RETREG3, RHOA, RIPK1, RNF41, RPL36, RRP9, RTN4, SAAL1, SBNO1, SCAP, SCARB1, SCCPDH, SDF2, SELENOS, SEPSECS, SIGMAR1, SIL1, SIRT5, SLC25A21, SLC27A2, SLC30A6, SLC30A7, SLC30A9

Column: mmc1.docx-4-SLC44A2
Caption: Multimedia component 1
Genes (24): NHERF1, SLU7, SMOC1, SNIP1, SPART, SRP19, SRP54, SRP72, STC2, STOM, STOML2, SUN2, TAPT1, TARS2, TBCA, TBK1, TBKBP1, TCF12, THTPA, TIMM10, TIMM10B, TIMM29, TIMM8B, TIMM9

Column: mmc1.docx-4-TLE1
Caption: Multimedia component 1
Genes (24): TLE3, TM2D3, TMED5, TMEM39B, TMEM97, TMPRSS2, TOMM70, TOR1A, TOR1AIP1, TRIM59, TRMT1, TUBGCP2, TUBGCP3, TYSND1, UBAP2, UBAP2L, UBXN8, UGGT2, UPF1, USP13, USP54, VPS11, VPS39, WASHC4

Column: mmc1.docx-4-WFS1
Caption: Multimedia component 1
Genes (7): YIF1A, ZC3H18, ZC3H7A, ZDHHC5, ZNF318, ZNF503, ZYG11B

Column: mmc1.docx-6-Symbols
Caption: Multimedia component 1
Genes (22): ALDOC, ANKRD36B, BACE2, CA9, COL3A1, DCN, DDB2, DNAJB9, FLNA, FPR1, GDF15, HMOX1, HSPA6, IGFBP1, IGFBP6, KRT17, NDRG1, SCARB1, SLC7A11, SPAG4, TP53, TRIB3

Column: mmc1.docx-7-Symbols
Caption: Multimedia component 1
Genes (48): ANKRD36B, BDNF, CA9, CCN1, CDC25B, CDC6, COL3A1, CSRP1, CTSD, CXCL8, CYP1A2, DCN, DMAC2L, DNAJB9, DNM1, FHL2, FLNA, FPR1, GDF15, HK1, HMOX1, HSPA13, HSPA1B, HSPA6, IGFBP1, JUNB, KIF5C, KRT17, LOXL1, MAFF, MEFV, MMP2, NDRG1, NR1D1, NR4A3, PHGDH, PKIB, PTGS1, SCARB1, SLC1A2, SLC2A6, SLC7A11, SNAP25, SPAG4, TNFAIP3, TP53, TRIB3, TRIM13
